Paper: PMC11806061
Gene lists read by software from the paper's tables and supplementary files (Rummagene). Names were converted to human gene symbols, whatever the organism studied; row order is not kept.

Column: 41467_2025_56714_MOESM7_ESM.xlsx-figure_1-Unnamed_6
Genes (89): ABL1, ADAM17, AFF3, ANKRD6, ARHGEF19, AXIN1, AXIN2, CCDC88C, CCND2, CDC42, CELSR1, CELSR2, CELSR3, CSNK1D, CSNK1E, CTHRC1, CTNNB1, CUL1, DAAM1, DAAM2, DAB2, DACT1, DKK1, DLL1, DVL1, DVL3, FRAT1, FRZB, FZD2, FZD3, FZD4, FZD5, FZD6, FZD7, GNAI1, GPC3, GRHL3, HDAC11, HDAC2, HDAC5, HEY1, HEY2, IFT80, JAG1, JAG2, KAT2A, LBX2, LEF1, MAGI2, MAML1, MED12, MKS1, MLLT3, MYC, NCOR2, NCSTN, NKD1, NLK, NOTCH1, NOTCH4, NPHP3, NUMB, PLEKHA4, PPARD, PRICKLE1, PRICKLE2, PSEN2, PTCH1, PTK7, RAC1, RBPJ, RHOA, RNF213, RSPO3, RYK, SFRP1, SFRP4, SKP2, SMURF1, SMURF2, TCF7, TIAM1, TMEM67, TP53, VANGL1, VANGL2, WNT11, WNT5A, ZNRF3
